Paper: PMC6530157
Source: Rummagene, which extracts columns of genes from supplementary tables. Genes are given as human symbols even where the study used another organism, and not in the table's order.

Column: JIR2019-3538963.nxml--Abbreviations_used_in_qPCR_analysis_regarding_specific_cytokine_protein_gene_function
Caption: FoxP3GATA3TbetRORCCD4CD8CD20CD68
Genes (7): BMP4, CCN2, CTLA4, CXCR4, EGF, FGF2, GAPDH

Column: JIR2019-3538963.nxml--Abbreviations_used_in_qPCR_analysis_regarding_specific_cell_types
Caption: FoxP3GATA3TbetRORCCD4CD8CD20CD68
Genes (5): CD4, CD68, CD8A, GATA3, RORC
